Paper: PMC11885168
Source: Rummagene, which extracts columns of genes from supplementary tables. Genes are given as human symbols even where the study used another organism, and not in the table's order.

Column: JSP2-8-e70050.nxml-TABLE_1-Gene
Genes (5): DUSP3, GAPDH, MAPKAPK5, SP1, VEGFA

Column: JSP2-8-e70050-s001.xlsx-2-Gene
Genes (276): AAK1, ABI3, ACLY, ADCK5, AGT, AKR1B1, AKT1, ALOX15B, AR, ARPC1B, ASF1A, ASPH, ATF7IP, ATM, AURKA, AXL, BAG3, BCL6, BHLHE40, BLK, BLVRA, BMI1, BRAF, BRCA1, BRD7, BTG3, CAV1, CAVIN1, CBX7, CBX8, CCN1, CCND1, CDK1, CDK18, CDK2AP1, CDK4, CDK6, CDKN1A, CDKN1B, CDKN1C, CDKN2A, CDKN2AIP, CDKN2B, CEBPB, CENPA, CHEK1, CIP2A, CKB, CPEB1, CSNK1A1, CSNK2A1, CTNNAL1, CXCL1, CXCL8, DDB2, DEK, DGCR8, DHCR24, DHX9, DLX2, DPY30, DUSP16, DUSP3, E2F1, EHF, ENDOG, EPHA3, ERRFI1, ETS1, ETS2, EWSR1, EZH2, FASTK, FBXO31, FOS, FOXM1, FOXO3, FXR1, G6PD, GATA4, GKN1, GLB1, GNG11, GRK6, HDAC1, HDAC4, HEPACAM, HIVEP1, HJURP, HK3, HMGB1, HRAS, HSPA5, HSPB2, ID1, ID4, IFNG, IGFBP1, IGFBP3, IGFBP5, IGFBP6, IL1A, ING1, ING2, IRF3, IRF5, IRF7, ITGB4, ITPK1, ITPKB, ITSN2, KCNJ12, KDM4A, KDM5B, KL, KSR2, LATS1, LEO1, LGALS3, LIMA1, LIMK1, MAD2L1, MAGEA2, MAGOH, MAGOHB, MAP2K1, MAP2K2, MAP2K3, MAP2K6, MAP2K7, MAP3K6, MAP3K7, MAP4K1, MAPK12, MAPK14, MAPKAPK5, MARCHF5, MAST1, MATK, MCL1, MCRS1, MDH1, MECP2, MMP9, MOB3A, MORC3, MVK, MXD4, MYC, MYLK, NADK, NANOG, NDRG1, NEK1, NEK4, NEK6, NFE2L2, NINJ1, NOTCH3, NOX4, NR2E1, NTN4, NUAK1, OTX2, P3H1, PAK4, PATZ1, PBRM1, PCGF2, PDCD10, PDIK1L, PDPK1, PDZD2, PEBP1, PEX19, PIAS4, PIK3C2A, PIK3R5, PIM1, PKM, PLA2R1, PML, PMVK, PNPT1, POT1, POU5F1, PPM1B, PPM1D, PRKCD, PRKCH, PRMT6, PROX1, PRPF19, PSMB5, PSMD14, PTTG1, RAD21, RAF1, RB1, RBP2, RBX1, RNASEL, RPS6KA6, RSL1D1, RUNX1, RUVBL2, SELENOH, SENP1, SENP2, SENP7, SERPINE1, SFN, SGK1, SIK1, SIN3B, SIRT1, SIRT6, SIX1, SLC13A3, SLC16A7, SMARCA4, SMARCB1, SMG1, SMURF2, SNAI1, SOCS1, SOD1, SORBS2, SOX2, SOX5, SP1, SPIN1, SPOP, SRC, SREBF1, SRSF1, STAT5B, STK32C, STK40, SUPT5H, SYK, TACC3, TBX2, TERF2, TERT, TFAP4, TFDP1, TGFB1I1, TLR3, TMSB4X, TNFSF13, TNFSF15, TOP1, TP53, TP63, TPR, TRIM28, TRPM8, TXN, TXNIP, TYK2, UBTD1, USP1, VEGFA, VENTX, WNT16, WNT2, WRN, WT1, WWP1, XAF1, YAP1, YPEL3, ZFP36, ZMAT3, ZNF148

Column: JSP2-8-e70050-s001.xlsx-3-ID
Genes (53): ASF1A, ASPH, ATM, BCL6, BRAF, BRCA1, BTG3, CDKN1C, CDKN2AIP, CEBPB, CSNK1A1, CXCL1, DPY30, DUSP3, ERRFI1, ETS1, FXR1, HK3, IRF5, MAPK14, MAPKAPK5, MATK, MDH1, MMP9, NADK, NEK6, NINJ1, PDCD10, PIK3C2A, PRKCD, PRKCH, PRMT6, PROX1, PSMD14, RAD21, SFN, SOD1, SP1, SPIN1, SRSF1, STK40, SYK, TACC3, TNFSF13, TOP1, TYK2, UBTD1, USP1, VEGFA, VENTX, WNT2, WRN, YPEL3
